Gene lists read by software from the paper's tables and supplementary files (Rummagene). Names were converted to human gene symbols, whatever the organism studied; row order is not kept.

Genes (7): CASP1, CASP4, GSDMC, IL18, NLRP1, NLRP2, PLCG1
Column: fonc-12-770005.nxml--Gene
Caption: StepOnePlus Real-Time PCR System was used to perform qPCR using the primers listed in **Table 1**  Primers used for qRT‐PCR analysis18sCASP4NLRP1PLCG1GSDMCIL-18NLRP2CASP1

Paper: PMC9192978
